Paper: PMC12294779
Source: Rummagene, which extracts columns of genes from supplementary tables. Genes are given as human symbols even where the study used another organism, and not in the table's order.

Column: genes-16-00793.nxml-Table_2-2002_03_Family_Study
Genes (10): PHACTR1, EPS8L2, QKI, AKR1E2, NRSN1, ANKRD42, CHST11, GSE1, METTL4, ARID3A
